Paper: PMC9271820
Gene lists read by software from the paper's tables and supplementary files (Rummagene). Names were converted to human gene symbols, whatever the organism studied; row order is not kept.

Column: fbioe-10-873814.nxml--Down-Regulated_Genes
Caption: in osteogenic differentiation were detected in hASCs grown on the Bio-Oss®/Avitene biomaterial (Figure 2B; **Table 2**)  List of genes involved in osteogenic differentiation found to be up-regulated and down-regulated in hASCs grown on the scaffold at day 21Symbol/AcronymCOL3A1TWIST1COL15A1VEGFACOMPICAM1CSF3—
Genes (24): BGLAP, BMP2, BMPR1A, BMPR1B, BMPR2, CSF2, EGF, FGF1, FGFR2, FLT1, IGF1R, ITGA3, NOG, PDGFA, RUNX2, SERPINH1, SMAD1, SMAD3, SOX9, SP7, SPP1, TGFB1, TGFB2, TGFBR2

Column: fbioe-10-873814.nxml--Unnamed_5
Genes (7): COL15A1, COL3A1, COMP, CSF3, ICAM1, TWIST1, VEGFA
